Source: Rummagene, which extracts columns of genes from supplementary tables. Genes are given as human symbols even where the study used another organism, and not in the table's order.

Genes (5): ATF4, CASTOR1, SIRT1, SAMTOR, EIF2AK4
Column: cmh-2025-0048.nxml-Table_1-Molecule

Paper: PMC12260646
